Source: Rummagene, which extracts columns of genes from supplementary tables. Genes are given as human symbols even where the study used another organism, and not in the table's order.

Genes (5): FCGR1A, CD59, CD24, CD55, CD14
Column: AFHS2403-0476.nxml-Table_1-Marker

Paper: PMC12327105
